Paper: PMC8224847
Gene lists read by software from the paper's tables and supplementary files (Rummagene). Names were converted to human gene symbols, whatever the organism studied; row order is not kept.

Column: pone.0253810.s003.xlsx-GO_terms_for_Methionine_vs_MOL-Upregulated_genes_with_maternal_methionine
Caption: found in S2 Table. Additionally, all significant enrichment GO terms can be found in **S3 Table**  List of Gene Ontology (GO) terms significantly enriched with differentially expressed genes.Significant GO terms with the up and downregulated genes enriched in each term for the effect of maternal supplementation with protein and energy (P ≤ 0.025), maternal supplementation with methionine (P ≤ 0.05) and time (FDR ≤ 0.0001) in the longissimus dorsi muscle of early-weaned Bos indicus-influenced calves.(XLSX)  Click here for additional data file
Genes (12): ALDH5A1 H3-5 DPP4 MCUB UCHL1 CXADR GPLD1 OSR2 NTRK2 PDE4C SYNE2 KCNG2

Column: pone.0253810.s002.xlsx-DEG_maternal_molasses_suppl-Unnamed_4
Caption: with protein and energy, maternal supplementation of methionine, and time can be found in **S2 Table**  List of differentially expressed genes.Significant genes for the effect of maternal supplementation with protein and energy vs. NOSUP (P ≤ 0.01; Tab 1), maternal supplementation with methionine hydroxy analog vs. MOL (P ≤ 0.01; Tab 2) and time (d 201 vs. d 154; FDR ≤ 0.05; Tab 3) in the longissimus dorsi muscle of early-weaned Bos indicus-influenced calves. An additional table is available that lists differentially expressed genes on d 201 vs. d 154 when a restriction on fold change is employed (Tab 4; FDR ≤ 0.05; log2 fold change (log2FC) ≥ |1|).(XLSX)  Click here for additional data file
Genes (106): TMEM17 MATN2 NGLY1 EHD3 HPS3 IGSF3 RNF128 TPPP3 SLC9A9 PLEKHF2 PRKAA2 SCIN DAGLA ZYG11B CD164 CCDC6 LGR4 PHTF2 CACHD1 ZNF148 PLCL1 HELB WAC FBXO30 USP34 CPEB4 BMPER POPDC1 GAS7 CADM1 SYCP3 GPD1L PHF21A MKLN1 TNFAIP6 VEZT FIGN RAVER2 ATP6V1G2 NSUN6 FEM1C BIRC2 ZNF280B RLIM NR3C1 CHODL PREPL SLC4A4 BBX PTN PPARGC1B ABHD17C PTRHD1 RAD50 ZHX1 NHSL1 CDKAL1 UBE2E3 PRNP MYF5 SYT4 OTUB2 TEAD1 DIPK2A SGCD FZD7 SCARB2 DKK2 RAD52 DRAM2 ATP2C1 GFPT2 BRD10 DPF3 ATL2 PI16 APC SEMA3C ANKS6 SKIC3 ABCA1 BMPR1A CACNA2D1 NEDD1 CALM2 NEO1 TBL1XR1 DCUN1D1 PPP4R2 PDS5A BCL10 HCFC2 ZEB2 FAF2 ZWINT CHPT1 TGFBR2 STAM2 PCYOX1 SGCB HIGD1A SLC23A2 OLFML2B SHOC2 RABGAP1L SMAD2

Column: pone.0253810.s002.xlsx-DEG_maternal_methionine-Unnamed_4
Genes (18): OSR2 GPLD1 TPST1 SARS1 SPESP1 SLC7A5 ASNS ZWINT SLC49A4 RAMP3 PIERCE2 ZNF805 EXTL1 CABYR CPE SCN4B ACADL ENTREP1

Column: pone.0253810.s002.xlsx-DEG_Time-Unnamed_4
Genes (2195): HERC3 FTH1 PPP2R3A UBE2Q2 NAB1 NT5C3B RPL10A OXA1L GLYR1 RRN3 JSRP1 ATF4 ZFAND3 LOXL4 ST3GAL3 BMPR1B RAMP1 KTN1 VPS28 GMEB1 FZD7 ICAM1 ZEB1 HEMK1 FIS1 PI16 BIRC5 AKR1B1 TXNIP PANX2 PAN3 PPM1K FBXO30 DCLK3 LLGL2 SLC25A12 PRNP LGALS9 NDUFA2 SCO1 SRSF11 DHX8 MRC2 CCNC RPS16 MRPL28 CDC14A SNRPA MICOS13 MTARC1 TTLL7 IFITM5 MRPL10 CALM1 ATP5PF RBM38 NDUFC2 NR1D2 CBR1 FGL1 TRIM8 SLC20A1 IFI44 CHRNG EFHC1 MEGF10 RGCC MMP19 TCEANC KCNAB1 EMC9 IL6ST EXOSC1 EIF4H GLIPR2 SCIN ANKRD50 ATP2B2 ACAD10 ZEB2 KIAA1143 ADAMTS1 RHOBTB1 KRTCAP2 SNX8 RNASEH1 FBXO38 SPG21 CHCHD7 SDHD HIF3A ATRAID PHF8 NEK7 SERPINH1 ANXA4 E2F2 ZCCHC12 HERC6 TNC MTERF1 RNF128 TRIM34 PWWP2A ATP6V0D2 ITGBL1 ALDH1A1 ATP5F1D PTPN21 JADE2 SKIL LUC7L3 HK2 ABRA MFSD8 SDC2 AARS2 CREM MASP2 JAM2 TAF5 SDC4 NAA50 SLC38A3 RPS21 SOX8 CIRSR ABTB1 NELFE DUSP23 ZMYM3 GAK UBE2J1 MMP16 KLHL31 ZNF548 HINT2 RASSF7 TERF2 TRDN PSMF1 IFITM1 ANXA6 ANKRD13B CEBPB ZNF385D HIRIP3 AEBP1 RPS25 RPL23 CCDC59 NDUFB4 BASP1 FBN3 ANAPC5 ITIH5 KBTBD12 RPL35 SCML1 RBM39 OTUD6B SCARB2 ARHGAP42 EIF6 BMP1 VEGFC EEF1A2 MCRIP2 TRAPPC9 MICAL2 LNX1 GFER RPS15A ASMT DPF3 LDLRAD4 DUSP3 CHCHD5 GNE BUB1B ATAD2B PROX1 TXNDC17 NECAP2 BTD ELL2 SURF1 LCOR GREB1L MYLIP SUPT20H SNX5 INCA1 PDE4A PPP1R35 HSPB8 IFI6 CORO1C CYB561A3 ALCAM GAPDH PNMA1 ANAPC15 AASS CLK3 CDPF1 CTC1 ENTREP3 POPDC1 SOCS6 AIF1L S1PR1 SIL1 ASPA H1-10 IRAK3 SAP18 VOPP1 RFC2 NUSAP1 RPS19 SUPT3H NFATC1 MRPS16 GPD1 PIP4P2 RPL34 NUDT2 LGALS1 MALSU1 ADA2 MYO16 TXNRD2 MRPS10 CHCHD10 SEC24B SAT2 NAB2 MICALL2 HOXB7 MCEE PPM1A ASCC1 FNTB CDH11 PLEK TBC1D23 PSENEN CTHRC1 MIEF1 COA8 MRPL37 PIMREG MAP1A ST3GAL6 KLF4 ARHGAP5 ECH1 ATP2B4 RCC1 COX16 TNFAIP1 RACK1 MPC1 ZNF574 PSMC3 IL17D MYH8 SNX15 UBAC2 MID1IP1 GLI4 MLXIP NDUFS3 YPEL5 STXBP5 D2HGDH ATP5MC2 PLPP1 TMEM38B ADAMTS7 LONP1 ADAM9 TMEM14C HMGCL MAP2K6 REEP1 PTGIR SF3B1 SLC25A29 ELOB HIVEP2 FANCG CCDC71 ADCY7 PNN MED18 CKAP4 ZBTB26 COQ5 IYD ITPR1 RPS7 HMBOX1 SH3BGR IFITM3 IRF7 SLC8B1 RPS2 POLE4 TPST2 TNNC1 AIFM3 SCN4B EBPL RPL3 GEMIN2 BIRC2 RGL2 HS3ST5 COL15A1 MYMK POLDIP3 USP31 CCDC150 QPCT RUFY3 SIX1 SCAND1 TMEM179B DALRD3 GKAP1 VCL TNFAIP2 ATOSA ZNF106 ZNF568 MANBA UPP1 TXNRD1 ZNF311 ASB14 EFCAB11 PRPF18 PIGL PDE4C NDC1 LSG1 MRPS27 PHLDA1 TCAF1 LARGE1 USP18 SCYL2 RNF11 MKLN1 FNDC5 CDC123 UCP2 CRYAB OTUD5 RPS8 ALS2CL GNPTG HSPA8 MMUT ACVR1 MYL12A ZNF318 RBL1 CLMP COX6A1 NRARP PNPT1 COL4A1 PPIC TP53INP2 CLDND1 IQGAP3 ARL3 COL12A1 AARSD1 CTXN3 LYSMD3 NAA30 MON2 TUBA4A ZFP3 RASSF8 FGL2 HSPH1 TMEM187 TUT1 ETNPPL FBXO8 SSH2 EFNA1 MRPL52 CCNYL1 FGFR1 RTP3 MRPL4 CCDC80 PMP22 MTHFSD MRPL53 BCAR3 ZNF133 MAFA AKR1C4 TMEM52 ADAM12 KMT5A CLTRN EYA4 UBL3 GUF1 TENT5C HDHD2 DUSP6 HDAC2 CRTAP SIAH2 LETMD1 JADE3 SDHAF3 AKAP17A GRM4 GAS2L3 RGS16 MAP3K20 FMC1-LUC7L2 MFAP2 ZNF234 ATPAF2 TUBB6 VPS33B EXOSC10 C1QTNF2 SEMA3C GCLM ZSCAN26 AMIGO2 THOC1 HTATIP2 TMEM223 HARS2 ANGPTL2 F2R SH3BP4 NDUFA5 PRDX4 BMP2K NOP56 COPS6 SMC2 RPL32 IGFLR1 ATP5PD NABP1 EMC6 RPS23 CACNB2 MT3 ADAMTSL2 PHTF2 TMEM147 MRPL23 NCAPH GGNBP2 WBP1 LMNB1 RAVER1 OPLAH CD36 ENTPD5 CPSF7 UQCC2 CRABP2 NT5E SLC25A13 ADAMTS2 LRRN3 SEPTIN11 CSNK2B MSMO1 MKNK2 H3-3B XPC AMN PTCD3 SYT7 IVD SRRM1 HSPA1L TUSC1 MCM4 SETD7 MVK CAPN15 SHISA3 CCN1 ZNF226 RNASE12 MVB12A HFE KLHL38 ARRDC3 HAUS5 NOSTRIN SREK1 EXOSC3 NEK2 NPC2 GARNL3 ZFP90 BCL6B PCID2 CHRNA1 SQSTM1 PIP4K2C PHF24 EPS8 USP13 CACNA2D2 FBLIM1 MCCC1 NPTX1 SMIM12 SDHB ZCCHC8 MUSTN1 BAG3 MLLT3 RANGRF RPL6 SLC16A3 PRODH TMEM258 TUFM ACP1 PEG10 SPAG5 AHDC1 ECSCR BLTP3B ZBTB1 STBD1 RAB13 KLHL21 FOSL1 CEP97 DUSP1 RBM5 DNAJC3 AOX1 WWP2 USF3 EIF4G3 PTN RBKS HRCT1 ALG10 MANBAL COL1A1 HSD17B10 ZFHX2 COQ9 DNAJA1 TOMM22 ZNF608 ZNF784 LIAS MIPEP PIK3R4 ATP6V1C2 COL6A6 AKIRIN2 MRPS5 EYA1 RET RECQL4 RPS13 SRPX2 SNTB1 ADHFE1 SFT2D3 PKD1L3 SRRM5 CABLES2 CCNL2 KCNK3 ATP5F1C ZFP36L2 NUMB DAPK3 FLNC HMGCR ARFGEF1 CALU EXOSC8 COA5 AURKAIP1 GCNT1 CMTM3 TRIM2 TARBP2 RAB32 FAM229B CREB3L2 ZNF605 MAP1B QTRT1 TMEM186 MPZL3 NGRN OTUD1 BTAF1 TVP23A TGFB3 MRPL9 ZFHX3 STK26 SPATA2 ADK SNAPIN POPDC3 EPM2A STK31 MDC1 NUP160 PITHD1 CHRNA3 TMEM250 QSOX1 ISCA2 MPHOSPH6 CYB5D1 MMP2 MXD3 TINAGL1 CMBL DHX38 MIGA2 LOXL2 RBIS ME3 ITGB6 B3GNT3 YWHAZ PCLAF CCDC106 CISD3 EPHB6 IP6K1 TOP3B DSEL TMPO ELF3 TIMM50 TMEM219 TSTD2 COL5A2 COPS3 QSER1 ENTREP1 OXSM MARCHF5 UBXN2A PITRM1 SRSF5 PRKAG1 ZNF688 TARS2 RIPOR2 EIF3G UMPS KCTD6 RCAN1 PDHB ZFP62 MTCL1 FOSB ZIC1 TFB1M ZNF45 ALDH1A2 NARF TIMM17B PPP5C TMCC2 ULK1 COQ6 SYNE3 DSG4 SPTSSA TENT4B MAP3K3 YIF1A TNFRSF4 MYLK4 RPL8 HHIPL1 ALKBH1 HDDC3 TSR3 VWF ZNF175 ABCA1 NDUFV1 NR4A1 SNX13 FAU ZNF775 CARNMT1 PDZD11 NDUFB8 SS18L2 RRAS2 KIF20A RBFA ASRGL1 MVB12B FAM168A TNIP1 PCNX1 MAP1LC3A MIS18BP1 SFR1 LRRC42 EVI5L PARD3 RPS20 NKAPL TGIF2 VNN2 GDAP1 NPRL2 KDELR3 OLFML2B AGT EGR3 FSD1L PRKAB1 OSBP2 SLC30A4 CHRND IPMK ANKRD37 EPB41L3 SRSF2 SPATA7 CA8 THEM4 GCDH SCARF1 ENDOD1 IBA57 TPD52L2 OGN GYG1 GNAS RRM2 NHSL1 FKBP5 HABP4 DENND2A SNRPD3 ATG2A CMKLR1 RACGAP1 VASH2 NADK CDK14 APLN TRMT13 PPP2CB PMPCA SPARC ERAL1 TSC22D3 C4A UNC45A OLFM2 NCAPG2 WDCP ADSL COX8A VEGFB RIGI FKBP10 PLK3 LCP1 CEMIP2 ZBTB49 FGB CTNNBIP1 ENHO ASB15 PPP1R2 HSPB7 HMGN5 ESPL1 ARL1 TTC14 BLM DIPK2A EEF1B2 CLK2 OPTN REEP5 PAK1 MPI RPL15 CDC42SE1 DAD1 SCPEP1 TIPARP PPP1R15A UQCRC2 GUCY1A1 RFC5 NFIX PPP1R27 SERPINE2 NDST1 HJV SNU13 NCALD MAP4 ABCG2 MRPL1 FBN1 TCF19 TRPS1 ADAMTS12 PRPF3 CUEDC2 YBEY COL6A3 ATP6V1C1 PARP3 MXRA5 BANF1 COQ4 RTTN FZD9 FAM221A SRSF1 RPL7A KIAA0586 SYT17 SAFB KCTD12 NUDC SMAD1 PRDX5 LYNX1 DRAM2 UAP1L1 ZNF274 HEYL RASSF4 SMURF2 FBXO31 ZBTB9 DIMT1 HERC4 COL3A1 HNRNPD C1QTNF6 IFI27 FEM1B CRISPLD2 CAP2 PRKCG LGALS4 SIRPA RWDD1 FNDC1 CDCA3 SDR39U1 RPL3L AARS1 MAN2C1 PTPRR IFI16 DCAF5 TENM4 ILRUN TEX30 DUSP18 CSDE1 MRPL41 PCSK4 APC CHCHD3 CSTF3 ECI1 MTX1 TRAK1 ENDOG IAH1 ESD LSM6 JUND ZNF624 MYO1A TRIM54 PCIF1 FAM53B DCAF11 ZBP1 TTYH2 ARMC12 SNX1 RPS10 SNRNP40 ATP5MF HSPB6 GID8 CCN2 MMAA RPSA GPT WDHD1 CYLD OSR2 LAMA2 ADGRL2 ZNF319 RAB15 SPRYD4 ZSWIM7 C1QTNF3 MSTO1 HOXC10 CLCN4 LMAN2L POP7 NENF PCYOX1 E2F3 BUB1 SYCP3 TMOD2 RBMX2 YBX3 CCDC88A USP2 LPGAT1 RPL18 MRPL44 LUC7L IER5L ETS2 NAA10 GMCL1 ITGA11 OSGEPL1 SMIM8 WNK1 BRSK1 E2F5 COMMD3 TRA2A RNF207 FYCO1 RPL28 SLC18B1 ZNF304 ATF3 GNL3L SQLE UXT CENPT CFH NCAM1 UHRF1 ZNF484 KALRN THAP4 WDR11 PMEPA1 ANKMY2 SLC9A2 NDUFA11 GON4L BOLA1 CCDC69 FAP SDHAF4 FAM184B AFAP1L2 ATP6V1F ZNRF1 XAF1 H2AC6 SNAI2 EPHX2 KLF10 HOMER1 TMEM41A GUK1 MLXIPL MRRF SPG7 ACOX2 CD164 MSRB3 CSRNP1 KPNA4 ACSS1 FANCA EIF1B SHARPIN SFRP4 GFM1 CYRIA ACACB ZNF3 RPL37A PGAP6 ARL6IP6 CEBPZOS ZNF219 CAMK2D ANK1 STAC3 STK17B PXMP2 GGACT VPS11 CDNF SLC25A10 USF2 VIRMA IRF2BP2 RBM24 RALGPS2 IZUMO4 JUNB PCED1A NLE1 BRD7 CCL16 TSPAN11 LGMN CLCN2 ZNF135 SIM2 RNF208 RCE1 SNF8 MST1 RHOQ NFE2L1 CTDNEP1 NFX1 TMEM132C UQCRB DIP2C MPV17 RPL36 PERM1 AR CLSPN OAZ1 CPSF1 TMEM256 RBM3 LRRN1 MARCKSL1 P3H2 TBC1D4 TMEM45A ASH2L MAPRE2 CCDC124 CCNG2 MPLKIP RAB4A SIK3 SON PAN2 RAB12 ZC3HC1 LSMEM1 SLC4A7 ASL MRPL2 MEST SNX24 AP2S1 RTRAF RCHY1 RSPH10B MIA AUP1 HAT1 PPCS RMND5A PGM2L1 HADH H2BC21 F2RL2 PARN PRR22 SLIRP ZNF502 TAF1D VPS9D1 BOLA2B BHLHE40 LRP12 SPART KHDC4 VMA12 CIRBP POSTN ZCCHC24 CLEC3B MAFF TMEM25 PSMG4 CD247 AFAP1 CDK2AP1 MRPL21 IGF2 MLIP NDUFAB1 RND3 ARHGAP35 DDO RPS5 COX19 DPY19L1 NACA MAMSTR BORCS8 CHCHD2 FPGT TBC1D20 AHCTF1 FIBP GOLGA4 PTGFRN C1QBP ZNF197 MAL CLCN5 RPLP0 TMEM143 CDADC1 LTBP1 FOS UQCR10 DZIP1 NDUFA8 SMARCA5 WLS TEC CDYL2 AMPD3 COA1 NDUFA9 MTHFD1 TMEM265 CWC15 CHPT1 DYRK2 CCDC62 SNN BRIX1 ICOSLG SNRPD2 ADCK5 MRPL57 MAIP1 BPHL NTN5 TRAPPC4 FAM174B ECHS1 KNTC1 YJEFN3 KIF5B PTMS NDUFS8 AGTRAP SCUBE2 DDR2 ARHGAP18 ZBTB21 KANK1 MARCKS RPUSD1 DHTKD1 MRPL16 SMAD7 ARID5A HIF1AN HSP90AA1 MPST TST SVEP1 IDH3B FAM53C RSRP1 VMA21 TAF3 CSKMT FBXO47 TECR NDUFAF3 MYOT AIF1 ESPN ARMC1 SLC9A5 USP1 RPL27 SMPD3 CHORDC1 TGFBI UBE2C MYADM CSDC2 BNIP3 CCRL2 PUS10 MAPK12 CDC20 PGGHG TPM4 PPP1R9B IDH3G UTP23 RGS2 HSPA1A PARP12 CCL2 GPSM2 H2AJ HES6 CAST B3GAT1 UFSP2 ASPM RPL14 ST8SIA5 FOXS1 DPT NDRG2 DBF4 TMEM42 CLN5 DPYSL3 GADD45B ZNF786 PCOLCE PTAR1 CDK1 MID2 ACKR2 RPA3 NDC80 CFP GFUS DNAJB4 SNX10 RBBP6 NELFCD GBE1 MMP15 VCAN HBEGF ADAM19 RPL27A BCS1L HENMT1 ERF HAUS4 VIPR1 GCAT MYO5C PGAM5 PPP3CA HCN2 RPN2 S100A16 MKI67 PIK3R2 RNASEH2C ALDH4A1 ATP5F1E RPS27 PLXDC2 SLC10A5 HSPB1 KIF23 GSK3B SPATA20 DDX3X DOK5 PJA2 ZWILCH DISP1 IFI35 SSX2IP RPL22 TSHZ3 NAXE MYSM1 HSBP1 MCM10 RPS18 NR4A3 DNAJC19 CYC1 RFX5 TPPP3 RBM4B DMRT2 PDE5A NUP107 RBM25 ZBED5 BHLHE41 IER3 GALNT15 CIT MYMX ASB2 ARHGEF39 JDP2 DPP4 PXDC1 ACTR3 SPRTN DARS2 NCBP2AS2 UFD1 GEM DNAH12 GABARAP VPS52 RYBP NTF4 STEAP4 PIGC LAS1L TUBGCP5 SARDH PDE8A PLA2R1 STMN2 ACSF3 ITGAV TMEM129 SPRYD7 XIRP1 RPUSD3 TTC39C METAP1D ARHGAP24 TAF10 PCDH7 MAP7D1 SERPINF1 CPQ RETREG1 MRPL33 RBM48 PTH1R CCND1 RSAD2 TMEM200B KMT2E CRAT DBT RPL39 ZFP69 AK2 PROSER3 CDC23 GTSE1 SKA3 HNRNPM RPS27A IP6K3 CNOT8 UBA7 PIK3CA SRM PLOD1 ME1 CCND2 NECTIN1 ZSCAN12 FBXO10 LPAR6 DCUN1D1 SUCLG1 PSMG3 SLC2A4RG RPS19BP1 ARIH1 CIB2 RPS3 PPOX MED13 CYYR1 PPP1R7 FBXO32 KIF2A HTRA2 LHFPL2 LSM3 RPS9 ZNF329 STK40 ACTC1 GSTK1 CDR2 LPL LARP1B SRSF10 POLD2 ADPRHL1 USP9X DCXR ECT2 PHKG1 KIAA1671 PPM1L JPT2 PFKFB1 EXOSC4 MAEA ENC1 HPF1 TROAP NDUFB6 ANAPC11 FAM114A1 TRIM16 SAFB2 SRXN1 OTULINL RPN1 FAM76B RPS4X TCFL5 FABP3 CETN3 ARGLU1 RPL13A SYNC KCNG2 SLC43A1 ABHD10 INSIG1 YES1 MSTN PHKB PON3 CDT1 BUD13 DAZAP1 LENG8 TSPAN13 ESCO1 NOL8 SPOUT1 CSRP3 PRKCD FAM20C INTS11 FSTL1 RPL23A TEAD4 TMEM97 DHRS13 MED29 IMMP1L NPNT AAMDC XDH ADAMTS8 MRPL40 MYOC SNRPA1 ELFN2 CA3 STOML2 CINP PRDM2 STUB1 CCDC77 ZFYVE9 PDPN DDX28 MAP3K7CL TNMD LASP1 FOXO6 DCLRE1C CRYZL1 COX4I1 MYL4 PTP4A3 OAS2 ZNRF2 DDX55 TASP1 VPS33A FIZ1 IGDCC4 MECR RPS26 B4GALT7 UQCC5 MATCAP1 ITGA5 R3HDM2 MME NUDT16 RPL29 TIA1 KCNC3 P4HA2 SIX4 MTIF2 AGK PRC1 RPLP2 DIPK1B SSC4D H2BC5 SPHK2 AMOTL2 RPL24 POMC PPAT WIPF1 ABCF1 MRPL50 PTTG1 RTP4 THRB CD44 MSX1 LPAR1 SMC4 SLC41A2 UCHL1 MTG1 ACOT7 B3GALT2 ARSB RGS9 LXN DENND6B SIRT3 NQO1 CCNQ RNF26 RPS15 FBXL14 TAMM41 NKTR DCUN1D2 WDR17 LDHD DNAJA4 FBXL17 ZNF22 GAPDHS ZNF667 TMEM51 EIF1AD UST GDF11 DCN RPL21 EEF1D ZKSCAN5 MTRES1 USP20 YIPF5 CHKB RPL30 AMDHD2 INPP5F IRF9 IST1 PHB2 PPP1R14C SLC19A2 TIGAR CUX2 MRPL58 WDR18 FAM204A LCMT1 MET CEP290 UBR3 ARL6IP4 POLR1A ZNF34 LIX1 CCDC6 SLTM MAFB VCP CENPA RFX2 CD83 RBM43 FGFR4 FMC1 DAG1 THBS1 MYH1 CAPN6 KIF15 USP38 PFKFB3 GTF3C5 GOLIM4 RPL7L1 AKAP12 NFU1 MAPT MAP3K21 SLCO2A1 TRMT10C RASGRP1 MIF4GD FNDC3B PEX11G ADCY9 ZNF292 ST8SIA2 PTGIS NUDT17 NR1D1 GALNT16 MRPS26 TAF1A GMEB2 RAB14 DYRK1B CAD MAP3K14 WNK2 TAF12 RPS14 SEL1L3 ZNF227 NDUFB10 RPS6 PPP1R15B METTL17 RTL5 SRSF6 LDLR RNF19B FAM131A RASSF3 NFE2L3 AAAS CKAP2 DUSP5 CENPF LY6G5B NEXN TFDP2 CALCR SZT2 DCBLD2 LUM MRPL55 DTNA CLSTN2 ANP32A CCNI HSPA6 LYAR DTD1 PSME2 PRPF40B SVIL KPNA2 MRPL13 ARHGEF26 BCKDHB NAPRT ARPC5L RPS28 RNF115 PDE7A TIPRL NGDN PC TANC2 HNRNPL STMN1 NDUFA13 ELOVL1 WDFY3 BBS4 MED4 NDUFS5 HEXIM2 NFKB2 EIF4EBP1 P4HA1 WDR83 TM6SF1 GPX4 EIF5 TMTC1 VPS25 STX10 ZFP36 EPHB3 TOMM40L APIP CLYBL GRIA3 TBC1D2 CHST10 RRAD TSPAN14 LYRM4 SNRNP200 RTF2 EEF2K UBE2D1 NDUFAF8 RNLS EMILIN1 PLCL1 DECR1 FN1 COX14 NDUFS6 REX1BD CSPP1 DNMT3A TOP2A UROD DDR1 DPY30 NR4A2 RPS12 CBS TUBG1 OSBPL3 CPEB2 TRMO ALDH7A1 TMEM68 ZNF142 EGR2 NID2 FUT8 VASH1 AIFM1 ACOT4 GREB1 RPL11 PHTF1 CASK PPP1R3B EFR3A TADA1 F13A1 RPL7 ZNF276 PPEF1 LMNA NIM1K MDH2 DDX39B UCK2 CCDC15 ZNF212 FRS3 BMPR2 ANGPTL1 CYBB TCERG1 FAF2 TAF7L ARHGAP21 MYCN CCDC30 DYNC1LI2 MFAP5 ECSIT PPP1R21 CDS2 OSBPL9 NDUFV3 CHN1 RALBP1 TIGD7 TINF2 NTN1 CCDC43 JRK RABEP1 ATP5PO BABAM1 FSCN1 PSMC5 KRR1 HRH2 MIF BET1L SLC2A4 CDIP1 TACC3 UQCRFS1 G3BP2 ZBTB32 HCRTR1 EIF3K CUX1 PTGDR GHITM GBA2 VSIR HSP90AB1 LAMTOR5 EDNRA COL1A2 RPL36A RPL4 RHOBTB3 PSMD9 THSD4 JAK3 MCL1 BZW2 PDLIM2 MAMDC4 CCL14 DNASE1 GCGR PANK4 NDRG3 UACA STRADB FOXO3 S100A14 NPEPPS CCDC97 METTL22 DIDO1 FRMPD1 HEXD IGSF3 TUBGCP2 RBBP8 SPTBN4 DNAH3 WDR19 ZBTB44 ACBD5 CYP51A1 RPL5 MRPL12 MRPL39 ZNF692 RILP ZNF281 HDAC9 RO60 PIGB SHFL FKBP15 RPL19 DPP8 IFRD1 UBA52 YIPF7 IREB2 DNAJC4 SNRNP25 DLK1 COPE FOXRED1 MFGE8 CMC4 FCF1 HMGB3 TMEM134 MRPL47 PRPF39 AASDH RUNX1 COX15 TNS1 CCNG1 CNN1 CCDC117 MDM2 RABL2B USP47 TIMELESS IL34 PLXDC1 GFRA1 SUV39H1 BTF3 PRND TADA3 NDUFB1 RPL10 ROGDI SPRY4 HJURP SRL TRAPPC5 CCDC88C ADAMTS5 PELI1 PSME1 MRPS34 BGN FAM162A FITM1 SOCS4 N4BP2L1 SSR4 RPS3A TRAF3 HSD11B1 TBX15 KIF18B RPL13 AQP4 QDPR ADSS1 RPS24 C1QTNF9 TPX2 POLDIP2 RPL9 CA14 TACC2 KCNMB4 TATDN3 EBP CRADD UBB AVPI1 SPP2 CHERP ACP5 DUSP15 TEX9 PTPN4 IDE ARRDC4 RTN4IP1 MLX KLHL24 TIMM8A DGAT1 THAP9 CLIP1 VAMP2 TSSK3 TRMT44 SPPL2A THY1 KIF11 RMI2 PNPLA2 TRIM33 MYOZ3 PEX11A PEBP4 BECN1 CHMP2A FAM163A S100A11 MAPRE3 AKAP6 HTRA1 CBR4 ASS1 OCIAD1 MRPS33 DHRS4 ZDHHC6 MMAB COL14A1 ID4 MANEAL MRPS23 MRPL46 KIFC1 STX11 ANAPC13 TGFB2 ADGRF5 IGFBP5 IFT27 FAH PDS5A LIMA1 ANLN ACLY KYAT1 TRMT10B B2M ITGAL CDKN2AIP SERPINE1 UBE2I CNKSR2 ARHGEF12 LRRC14 SUGP1 BTNL9 SFSWAP ADAMTS9 LNPEP CLEC1A MCM6 PARL PBK UBC CDC25B MED31 NDUFA10 OXLD1 CCNT2 LAMTOR4 ZNF821 PUF60 BBS12 LOXL1 FPGS MED19 KCTD5 PIK3CB LIN9 DUSP4 CSGALNACT2 WDR5B TMEM117 MCCD1 FBLN7 MASP1 PIGO HECTD2 GLRX3 METTL26 MBNL2 COX20 ASB12 DPF1 MMS19 JMJD7 NR3C2 LZTR1 PFDN5 FMNL1 TMEM161B COL8A1 ARL5A NCK1 ZYG11B WDR83OS AGPAT5 NDUFB7 MATN2 TPRG1L GLOD4 CUL5 SLIT3 EVC ARFGAP2 ACBD6 KAT5 RPS11 ALK QTMAN BOLA3 CLK1 MECOM RELB PEX10 NPAS2 ADPRS RCOR2 TBC1D9 TPPP2 RPL18A SHTN1 CTF1 MRPS9 CAPZB VAMP1 TMX4 PRPF38B POP5 BUD23 CACNA1E CIPC TRIM63 WDR82 RNF167 ROBO1 CCDC186 ISG15 TBL1XR1 AP3M1 CKS2 ECI2 DGCR6L OSBPL7 METTL18 FLT1 UBL4A ESR1 PTPN7 EIF4G2 CCNA2 ROCK2 MLF1 LRP8 CAB39 PAAF1 EME1 MLEC MRPS15 AMOT JCHAIN FAM8A1 USP11 CPPED1 TMEM60 CCDC68 SMPDL3A NKAIN1 EGR1 OGFOD2 ANTXR2 TMEM126A KLF11 ARL11 AADAT ASB4 SMCO1 ACE ARMCX5 VSIG10L KLF15 TRAPPC14 NOL9 ARHGAP11A SIK1 GNPAT ZNF576 HYCC1 PDCD5 RNASE13 SELENOK NCAPH2 NUF2 BTG2 PSME4 OR51E2 MTUS2 MRPS11 HMGN1 GEMIN8 SMUG1 RNF10 ACKR3 ATL2 INTS1 PLXNC1 NDUFS7 ZMYM2

Column: pone.0253810.s002.xlsx-DEG_Time_With_FC_restrictions-Unnamed_4
Genes (228): KIFC1 MYCN BUB1B SPAG5 FRMPD1 CDCA3 SETD7 NECTIN1 TENT5C MSX1 ABCA1 KIF20A EGR1 BUB1 ELFN2 PCLAF CCRL2 HSPH1 NEK2 ADAMTS5 IFI27 IQGAP3 H2BC21 FBLN7 ARRDC4 NFKB2 CSDC2 ITGBL1 ISG15 CNN1 SFRP4 CIB2 MAP1A CSRNP1 THBS1 UHRF1 SNX10 IFITM5 MXD3 MEST ASMT PIMREG ASPA TCF19 SRXN1 PPP1R15A PPM1K GCGR INSIG1 RGS2 NDC80 SDC4 TNMD SLC41A2 TSSK3 CTHRC1 JUNB PFKFB3 ADAM12 IZUMO4 RRAD GRIA3 CCND2 PRND FOS MKI67 SIM2 E2F2 OAS2 MYO1A SOX8 IGDCC4 LDLR CRABP2 NR4A3 CHN1 SCIN HSPB7 MAP3K14 KIF11 ADAMTS8 CENPF CD83 AMPD3 RUNX1 SYT17 MT3 OTUD1 ARRDC3 POSTN PI16 ABRA IFITM1 FOSL1 HRCT1 TXNIP COL8A1 FOXS1 HMGB3 CCND1 BTNL9 HJURP TNC TROAP RCAN1 CCN2 BTG2 RECQL4 MEGF10 AIFM3 MYMK TST SQLE GREB1 HSPA6 PTGIR EGR2 KIF23 HES6 MATCAP1 PBK CHRNG ALCAM CDT1 FAM163A USP18 UCK2 STK31 ST8SIA2 XIRP1 IFI6 CCDC80 FN1 CCNA2 UBE2C DNAJA4 KCTD12 CDK1 H2AC6 FGB FAH FSD1L PXMP2 NPTX1 MYMX TPPP2 TGFB3 LMNB1 CCL2 ASPM CCN1 NR4A2 KLF10 MASP1 C1QTNF3 FAM221A CENPA ARID5A ARMC12 ETS2 COL1A2 STMN2 LOXL4 MST1 UCP2 CRYAB HRH2 GALNT15 TOP2A TP53INP2 HSPB1 LRP8 HSPA1A RGS16 DUSP5 SERPINF1 NPNT ZBP1 RTP4 ACTC1 AQP4 FBN3 LUM TRIM63 GTSE1 KIF18B RRM2 NIM1K FBXO32 LRRN3 KCNC3 EGR3 TRAF3 NKAIN1 FOSB IFI44 CLSPN ANKRD37 CDC20 OLFM2 CSRP3 CMBL IRF7 CARNMT1 DSG4 AMN HIF3A ATF3 BIRC5 CACNA1E CKAP2 MXRA5 MIS18BP1 ARHGAP11A ESPL1 GEM SERPINE1 GDF11 CKS2 THSD4 MYO16 SPP2 NCAM1 RASSF7 APLN CHRND KIF15 ADA2
